Gene lists read by software from the paper's tables and supplementary files (Rummagene). Names were converted to human gene symbols, whatever the organism studied; row order is not kept.

Genes (6): FAN1, HTT, MLH1, MSH3, PMS2, RRM2B
Column: fcae418.nxml-Table_1-Gene

Genes (8): FAN1, LIG1, MLH1, MSH3, PMS1, PMS2, RRM2B, TCERG1
Column: fcae418_supplementary_data.pdf-3-CCDC82

Paper: PMC11724427
